Paper: PMC8292948
Gene lists read by software from the paper's tables and supplementary files (Rummagene). Names were converted to human gene symbols, whatever the organism studied; row order is not kept.

Column: CTI2-10-e1296-s001.docx-0-CD_Antigen
Caption: Trial (BLT). 37 A characteristic table of the subjects enrolled is presented in Table **1**  Click here for additional data file
Genes (16): CCR3, CD14, CD19, CD34, CD4, CD8A, CLEC4C, IL3RA, IL7R, KIT, KLRB1, KLRD1, NCAM1, NCR2, PTGDR2, PTPRC
